Paper: PMC8989615
Source: Rummagene, which extracts columns of genes from supplementary tables. Genes are given as human symbols even where the study used another organism, and not in the table's order.

Column: 1450610.f1.docx-3-circRNA
Caption: Figure S1: flow chart of bioinformatics screening of key genes for HCM. Table S1: primer sequences for RT-qPCR. Note: ACTB: beta-actin; ADAMTS9-AS1: long noncoding RNA ADAMTS9-antisense 1; ZNF571-AS1: long noncoding RNA ZNF571-antisense 1; GAPDH: glyceraldehyde-3-phosphate dehydrogenase. Table S2: comparison of the targeting relationship between 11 miRNAs and ACTB. Table S3: binding relationship between lncRNA and miRNA. Table S4: binding relationship between circRNA and miRNA  Click here for additional data file
Genes (8): FN1, TAGLN2, ATP1A1, CEP170, RAB7A, SRSF1, TNPO1, ILF2
